Gene lists read by software from the paper's tables and supplementary files (Rummagene). Names were converted to human gene symbols, whatever the organism studied; row order is not kept.

Genes (10): SERPINB5 STEAP3 PLA2G4A LRP1 COL5A1 ANPEP ITPR1 DTX3L DCLK1 OAS2
Column: main.nxml--Official_gene_name
Caption: and decreased single proteins found have previously been related to tumorigenesis or tumor progression (**Table 2**)  The 10 Highest Ranking Proteins are Listed Along with the NCBI Gene ID, the Log2 Ratio of BT-549rDOX20 Over BT-549Par and the –Log P Value, as Well as a Brief Summary of the Known Function of These Proteins in CancerANPEPLRP1DCLK1COL5A1OAS2STEAP3PLA2G4AITPR1SERPINB5DTX3L

Genes (269): METAP2 PML CALR B2M PSAT1 PAPSS2 ABCF2 TNPO3 UGDH EHD2 BAX PLOD1 CFL2 DNAAF10 GOLGA5 COL2A1 ARHGEF2 PDIA4 CCDC9 ZC3HAV1 S100A11 IKBIP ADAM9 CALU PDCD4 DNAJB12 GOLM2 AKR1D1 TAP2 MYO1C STEAP3 SEC24D COL5A2 RAB3GAP2 TAX1BP3 GSTK1 DUT SERPINE2 ARF6 OPTN PYGL TRMT6 ATP1B3 TMED8 PLA2G4A P4HB FNBP1 ERO1A SERPINB5 COL8A1 TUBB3 IDH1 LRPAP1 VANGL1 HSD17B12 PPP2R5E METTL13 ATP2C1 P4HA2 CHMP4A GOLPH3L EML1 NIBAN2 CNOT12 PARP14 GJA1 IMPDH1 ALDH9A1 PARP4 CHCHD2 IFI35 EHD4 SNAP23 TUBB6 BCAP29 UBASH3B EFHD2 SPIRE1 BCL10 SMS ADD1 SLC20A1 STXBP3 HECTD1 MYDGF RHEB P3H4 FKBP10 ISG15 AKR1C1 ECH1 TRIM16 BCAP31 OXR1 PARP9 MAGED2 SPARC GOLM1 ITPR1 DNAJB4 TIMP1 PYCR1 PLEKHA5 HMOX1 HELZ2 HSPA5 PPP1R13L CTSL RIPK2 WDR44 PVR NOTCH2 GSDME CD46 NUDT11 HPRT1 AKR1C2 SUMF2 MGAT2 CKB MAGED1 SCRN1 GDAP1 AXL ITGA10 APOB WFS1 TPBG POFUT2 PLS3 LOXL2 ERP44 S100A6 GALNT16 ARMCX3 VCPIP1 ATP1A1 PLIN3 NFKB2 PTTG1IP PDIA3 UXS1 ANPEP TMSB4X SERPINH1 TRPS1 UAP1 STX6 ZC3HAV1L AIDA HLA-A TP53BP1 SORD PNP ITGB1 COL1A2 ADD3 PYGB ECD UGP2 TSEN34 BPGM S100A4 ATP1B1 QPCTL PPFIBP1 TAP1 P4HA1 UBE2G1 HDLBP BST2 MTMR6 DIAPH2 CAPN2 PBDC1 CAVIN1 CAPG NPC2 SMYD2 LASP1 P3H3 TXNDC12 NCAM1 DTX3L YES1 TIMP3 SAMHD1 COL6A3 MMP14 BNIP3 EIF2AK2 CAV1 COL5A1 UBE2G2 BMP2K ALCAM ITGA5 MVP PDXDC1 EIF3J PLOD2 DPP9 STK10 S100A2 LRRC8D GMFB IFITM3 INF2 ACSL4 CENPV PGK1 EGLN1 COBLL1 POGLUT2 CD47 LMAN1 FLNA ARHGAP29 OAS2 TNIP1 DCLK1 PSPH GALNT2 CCDC97 CALCOCO2 IFI16 OSTF1 SLC39A14 GYS1 ALDH3A2 MSN ASMTL SPAG1 FAT1 LRP1 TBC1D2 TMF1 TMEM263 C1GALT1 PTPRF ALDH18A1 AMIGO2 PTPN14 RRAS STX4 SLC38A2 FAM114A1 DDR2 TXNDC17 UBE2H EGFR MPZL1 LGALS3 ACTA2 WDR1 NEK7 NHEJ1 ERCC6L ARHGAP18 P3H1 NAV1 PODXL TOM1L2 PGRMC1 NRP2 COPE ZYX CTBP2 STAT1
Column: mmc1.xlsx-BT-549_reduced-Gene_names
Caption: 8A, the complete list of significantly changed proteins is provided as a supplemental file (**Table S1**)  Table S1Complete list of significantly changed proteins in global proteomics analysis

Genes (305): PALLD PTRHD1 BAG2 MCM3 WRNIP1 VARS1 CARS1 HARS2 FECH NCAM2 SOX9 SMN1 TIMM44 APIP CLPTM1L DPF2 TIMM13 ACSL1 NT5DC1 RBM19 EDC4 ASAP1 TCOF1 ACY1 USP4 ERAP1 HINT2 PPP1R9B NIPSNAP1 GTPBP1 MRPL40 YARS2 MMUT TIMM10B FBXO7 ACSL3 RBM27 H1-2 GOT1 POR IGF2BP3 MAP2 CIT PRPSAP1 ZMYND11 CLASP1 SNX5 XPNPEP3 COX7C NT5DC3 ECI1 ARL2BP CHORDC1 MEF2A BDH2 UBLCP1 NIPSNAP3A KARS1 ACO2 HIBCH ARPIN MCM7 TNS3 KIF20A KYNU RAD50 ISOC1 FHL2 OXCT1 HMGCL HIP1R DBN1 PAIP1 HNRNPA0 SLC25A12 PSAP MOSPD2 SLC12A2 IDH2 NR3C1 C5orf22 ZNF384 HP1BP3 SLC25A10 ATP5PF SNTB2 BAIAP2L1 ACAT2 TFB1M LMNB1 FNBP1L NDUFA6 GTF2I PHIP COXFA4 CDK6 PPFIA1 ANXA6 SYNM SDHC CUX1 C11orf68 PGAM5 CRYAB KPNA2 UBE2R2 GPI TERF2IP RACGAP1 CWC22 DHX30 CAST NAMPT ERLIN2 BKGD DECR1 TXNRD2 LMCD1 PCK2 DAB2 ISCU KIF14 MPDU1 RFX5 PMPCB GFM2 MCM2 F2R PLXNB2 MRPL4 PDHB EDIL3 LPP SMG8 TXNRD1 NDUFA2 ALG5 ETFB AAMDC COX5B ALDOC LMO7 NLN IRF2BPL PARVA GSR GBP1 SRBD1 ZFR HELLS MRPL48 PRMT3 FARP1 HMGB2 MDH2 ABCC4 ATP5MF ABHD11 SRRM1 CLTC DIABLO RAB31 NUSAP1 CDK9 ETFA MRE11 NSF TIMP2 MICALL1 BAZ1B ATAD1 FTL CLTB GNG5 YARS1 CSRP2 APRT PALM2AKAP2 PIR NFS1 SMAD4 COX5A SMARCD2 COX6A1 CIAPIN1 LYRM4 MACROH2A1 ITGA2 SLC39A7 FBXO22 GCN1 NDUFAF2 FDPS ZNF787 ACBD5 PRDX2 KIFC1 COX4I1 MVD PDCD6 CDCA8 SLC14A1 EIF2B1 NSUN2 UBR4 ATP5PO CARHSP1 USP48 CCDC90B PDLIM1 FN1 TNPO2 ACOT13 RAB23 DPYSL3 MCCC2 MYO6 MKI67 NQO2 UNG ALDH7A1 LUZP1 MAP3K3 ARL6IP4 NDUFB5 CWC27 NNMT HIBADH ILK HMBS CPT2 EEF1A2 ATP5MG LARS1 BRIX1 PDHX HARS1 ENPP4 PDHA1 COX6C MSI2 TBX3 UQCRQ GCLC FTSJ3 MEPCE LARP7 TACO1 PPT1 STAT5B GDA ACAT1 TAGLN AASDHPPT CARMIL1 WARS2 SLC25A13 TRIP6 HMGCS1 CTCF ASNS GNG11 WLS ENAH CD2AP ALDH5A1 NME1 SLC3A2 MTHFD2 FIS1 ZMYM4 PPIP5K2 ARMC9 UBL7 DHFR GM2A ATM COL4A1 HDHD5 HSD17B10 GNAI1 MACROD1 FEN1 NDUFC2 FHL1 SDHB DAPK3 SRI HDDC2 MRPL16 PTRH2 TBL1XR1 DLAT SLC7A5 MCM5 GMEB1 CROT PPID PSMG3 RBPJ TNRC6B NUP50 NQO1 TKFC CUL5
Column: mmc1.xlsx-BT549_increased-Gene_names
Caption: 8A, the complete list of significantly changed proteins is provided as a supplemental file (**Table S1**)  Table S1Complete list of significantly changed proteins in global proteomics analysis

Paper: PMC5852393
